Paper: PMC5493871
Source: Rummagene, which extracts columns of genes from supplementary tables. Genes are given as human symbols even where the study used another organism, and not in the table's order.

Column: 12964_2017_182_MOESM4_ESM.xlsx-20150521_Project-Unnamed_1
Caption: with E2. The method used to select differentially expressed genes is described in Fig. **4**  All differentially expressed genes. The ID of all genes are indicated with their functions and expression levels. Cell cycle analysis. MCF-7 cells (100,000 cells/well) were plated in 6-well plates. After 72 h of serum and steroid deprivation, the cells were treated for 72 h with solvent as control, 10−9 M E2, 10−5 M glyceollin I or II, or a combination of E2 and glyceollin I or II. Then, the cells were trypsinized and fixed in 70% ethanol before staining with propidium iodide. The percentage of cells in each cell cycle phase was assessed by flow cytometry with a FACS Calibur (BD Biosciences). Measurement of apoptosis MCF-7 cells (4000 cells/well) were plated in 96-well plates. After 72 h of serum and steroid deprivation, the cells were treated for 72 h with solvent as control, 10−9 M E2, 10−5 M glyceollin I or II, or a combination of E2 and glyceollin I or II. TUNEL staining was assessed with an In Situ Cell Death Detection Kit, Fluorescein (Roche) according to the manufacturer’s instructions. The fluorescence and percentage of TUNEL-positive cells were determined with an Array Scan VTI (Thermo Fisher Scientific) on the ImPACcell platform (Rennes, France). Chromatin Immunoprecipitation (ChIP) MCF-7 cells (2,000,000 cells /dishes) were plated in 10 cm dishes and then deprived of steroids and serum for 72 h. The cells were treated for 1 h with 10−9 M E2, with 10−5 M GI or GII with or without 10−9 M E2. Then, cells were cross-linked for 10 min with 1.5% of formaldehyde (Sigma). Cells were lysed in lysis buffer (50 mM Tris-HCl, pH 8.1, 10 m M EDTA, 0.5% Empigen BB and 1% SDS). Chromatin was sonicated 10 min (15 s on/off cycles) on Bioruptor (Diagenode) at highest intensity. Soluble chromatin was diluted in IP buffer (20 mM Tris-HCl, pH 8.1, 2 mM EDTA, 0.1% Triton X-100) with 2 μg of ERα antibody (E115, Abcam) and yeast RNA as non-specific competitor and incubated overnight at 4 °C on rocking platform. Then, protein G coupled sepharose beads were added to the samples and were incubated 4 h à 4 °C. Immune complexes were washed one time in washing buffer 1 (20 mM Tris-HCl, pH 8.1, 2 mM EDTA, 150 mM NaCl, 1% Triton X-100 and 0.1% SDS), one time in washing buffer 2 (20 mM Tris-HCl, pH 8.1, 2 mM EDTA, 500 mM NaCl, 1% Triton X-100 and 0.1% SDS), one time in washing buffer 3 (10 mM Tris-HCl, pH 8.1, 1 mM EDTA, 250 mM LiCl, 1% Deoxycholate and 1% NP-40) and finally two times in washing buffer 4 (10 mM Tris-HCl, pH 8.1, 1 mM EDTA). After washing, immune complexes were extracted with 100 μl of extraction buffer (0.1 M NaHCO3 and 1% SDS). Cross-linking was reverse by incubation of samples overnight at 65 °C and DNA was purified using the Nucleospin Gel and PCR cleanup kit (Macherey Nagel). Enrichment analysis on the ERE proximal of GREB1 (Fwd: CACTTTGAGCAAAAGCCACA and Rev.: GACCCAGTTGCCACACTTTT) and on an enhancer 1 of PgR described in [58] was normalized using an irrel [...]
Genes (1414): PLAC8 BBC3 TUBB2A INHBB ASMTL STYK1 CREBRF C1orf226 NEIL1 RRAS FAM209A BRCA2 IGSF1 KLF7 GADD45A DDX39A ASGR1 TMEM219 TIMP2 IL17RB KIF15 MACC1 CGREF1 IRS2 FABP5 TMEM61 NKX3-2 NGFR ACOXL NRK H4C13 ATP6V0A4 IL27RA GPNMB MXRA7 IGFBP5 BACE2 FSCN1 HAPLN3 COXFA4L3 SKA1 CORO2A TPPP ICAM1 ILF3 GINS3 PABPC4L CAMK1D SLC26A2 SAT1 ZMYND10 RBM24 DIDO1 RAMP1 CEACAM5 CCNP CRABP1 SGK1 UPK1A ELOVL6 APOE KCNG1 ASPM HS3ST5 HEY2 TNS4 AFAP1L2 TNFSF9 ASS1 PRR22 SPANXA1 PPM1J SUSD4 TNFRSF12A KIF18A CHAC1 FBXO32 HOXB13 P2RX2 TPBG MAFB TESC NEK11 ACAD11 NAIP STOX1 CYP1B1 FOLR1 CHCHD10 SPC25 MSMB EXOC7 NLN ZFP90 MT1X FAM43A SMC2 GLDN ID1 SERPINA3 SYTL4 RFX3 RTN4R SPATA17 SERTAD4 CALML5 TTK FSD1 GPR68 H2BC12 MEX3A TAP1 BCKDHB ELAPOR1 ZYX SSH1 KIF14 HID1 CTSO LRATD1 CALHM6 ERMP1 FGFRL1 ELF3 FAAH2 MBD2 PMP22 TMEM120B IFNGR2 TMPO NDUFC2 S100A14 MPP3 ADCY1 RASAL1 LONRF2 BDH1 JDP2 FMO5 GRB10 SYNE3 NCMAP UBE2C DDX46 GJB7 KCNK5 FTL ACSL1 NTNG2 TMEM164 PCF11 LIMK1 RTKN2 ADORA2B LPIN1 TEKT5 TUBB2B LRIG1 PCDH10 TMTC2 ST3GAL1 LDLRAD4 BAIAP2L1 TMEM130 BORA LRRN2 PYCR1 RUNX2 GPC6 ZNF750 PLEKHO1 PNPLA3 TMEM150C SYT10 RAB31 C21orf58 NAB2 TUBA4A HMGCR KIF1A SYCE1 TACC1 CTBS CD68 SLC2A4 FOXD4 ERMAP NANOS3 IDI1 XRCC3 EPHA2 IFRD1 LCMT2 TLE2 TMC6 KNSTRN N4BP2L2 RASSF4 GPER1 CADM1 RHPN1 TPD52L1 FAM110B LRRC49 CYP1A1 PALM SRGAP2 TPMT ADCY5 CLSTN3 KLB NUP98 MAP1B ELP5 TPK1 C12orf60 VEPH1 SMTNL2 ETS2 RHOC CSTA VXN VPREB3 TIAM1 MAPT CDK1 KLRG2 PRKCH UBTF TTC39B RCBTB2 TFPI2 KRT13 NCOA5 CTSV SLC7A5 DBP HCAR3 GRK5 FOXP1 ID4 IARS1 CDKN1C SPMAP2 IGDCC3 TUBB3 IER5L QPRT PLEKHB1 IL1RN MEGF9 LRFN1 RBL2 SLC35C1 DEPDC4 ARL8A CRAT RAMP3 YPEL2 THADA HMOX1 SLC39A8 ABCA1 SELENOP AQP3 ALDH1A3 AKR1C1 NKD2 EIF4A2 C3orf70 ULBP2 ZP3 TCP11L2 RGCC TMPRSS13 PTTG2 C6orf141 TXNIP AURKB MOCOS UTP20 TRIM29 NPHP3 CEBPG PPP1R1C RND2 TFAP2C RASGRP2 NFKBIZ TCF7L1 LMF1 TCAF2 VAT1 S1PR2 DRAM1 FGF18 BLVRB IFNAR1 VARS1 DDIAS COL9A2 DMRTC1 MYC LIMA1 CCNYL1 AHRR CFAP92 CAPN9 CSRP2 ADRB1 EGR3 TACC3 TMBIM4 PSRC1 BEX4 ACYP2 ADAMTS19 PRSS57 FGGY PTHLH EXO1 KCNAB2 KDM6B ST3GAL5 FKBP4 TSKU ANKRD9 TACSTD2 TMEM201 CDC25A ACLY LONP1 TPX2 ETNK1 TIMP3 SHC2 REEP1 DRC8 UPK3A DHCR7 DDIT4 PYGL ALDOC NTF4 PTPN18 ANTXR1 PLAUR RAI14 FUT4 SLC30A3 MRC2 MLPH KYNU PKIA KCNJ3 PRSS8 C5 KIF24 PTAFR CCN5 KCNV1 ARMC8 LRFN4 GPR19 HEY1 IL1R1 JAZF1 VAMP5 RGS16 RGP1 CTPS1 OSMR SCIN GINS1 LMCD1 STAG1 RIIAD1 CDC42EP1 HEG1 NEDD9 MT1HL1 FAM222A CIT KPNA2 ITPRID2 MRAS P2RX4 ASNS SLC51A NDRG4 BBS9 CACNG6 CA5B PERM1 CARD14 SAPCD2 SYNDIG1 KHK KRT80 FAM171B TGM2 MSRA ASPHD1 TRAIP UNC5B CHST8 CTSZ RAB29 SLC7A11 ZFAND5 NCAM2 CTHRC1 ME2 RIBC2 CFAP206 LOXL2 FRMD3 SAMD12 SLC35A5 ITGB5 HTR1F MPHOSPH8 PFKP UGT1A8 PLAAT2 RAB33A PDLIM7 GBE1 CENPN TAP2 TPCN1 KIFC1 DHODH BLNK FBXO43 CBX5 CGNL1 PPARGC1B CTF1 AOX1 NBN MT1F HABP4 PACS2 LCP1 PLA2G3 LMO2 MEPCE CARD9 SFN HEATR5A RAB26 TOX2 HLA-G GPR20 SFXN3 NECTIN4 ABCB8 FSTL3 OCRL CENPF HIF1A CLN6 RETREG1 DYNLRB2 ASIC1 TGFBI SLC38A1 TUBB6 FHOD3 KIF4A RINL MLKL CAMK2N1 VPS37D GTF2IRD2 CHURC1 MYLK4 DRAM2 KIF23 PCDH7 METTL25 WARS1 OLFM1 UGT2B15 SLC45A3 B4GALNT1 BTG3 RDX CLEC18B PLA2G10 SPIRE2 TIPARP AMOTL2 STARD4 GAD1 HLA-B UBA5 GPR65 MTHFD2 PLAU MB CHADL APP RUBCNL EPS15L1 CNN2 GALNT10 ABLIM2 ADAM2 CEP55 NEDD4L CHEK2 PLEKHA4 TRIM52 CXCL12 CDK18 GTF2IRD2B SALL4 CAV1 CAPN5 EIF4EBP1 CNGB3 ZBTB2 PPIF NAT1 HOXB9 H2AJ KIAA0513 LARP6 PIGL RUNX1T1 CEP112 ESPL1 FDPS LETMD1 CMTM7 RNF144B SNAI1 ATXN7L1 NGEF MAOA ABTB3 MGAT3 TUBB8 PARP8 SLC6A14 METTL27 PHF19 DUSP5 MGST1 LAMA3 DTYMK LY9 L1CAM ADAM22 WWOX GP1BB NPNT SGO2 FEN1 BFSP2 SYNGR3 EIF5 PHYKPL KLK11 FAM25A PROCR SEL1L3 CKAP2L ZWINT GABPB1 ADI1 H3C2 RACGAP1 LYN S100A6 RAB6B P4HA2 PLPPR3 CDKN3 UGT2B10 PLK5 TNFAIP2 TMEM139 HCK BHLHE40 CTSH POLA1 ADAMTS4 NR3C1 GAREM2 S1PR3 KCNH2 DUSP10 CDC7 INHBE FAM114A1 RNASE4 GPR37L1 ASB9 APOC1 ZNF157 LXN ASF1B HMGB2 BEGAIN SPOCK1 SELL ELF5 CCDC9B AMZ1 SLC4A8 UGT2B11 GDPD1 KITLG CEACAM6 TMEM117 ROM1 ID3 ATP8A1 SCFD2 RAB27B CLMN SIDT1 UGT1A6 RGS20 FLNB DUSP4 CCNF MGLL ZNF226 RIN1 FZR1 CREB3L4 CAB39L SLC7A1 ANGPTL4 SLC24A3 SELENBP1 MLXIPL RBPMS2 CALCOCO1 ITPR1 MAST4 CDH26 ERBB2 MID1IP1 DACH1 COL12A1 TFEB PLD1 ANKRD35 SLC27A6 CAPG ISL1 DOCK11 GCNA TRIB3 GRB14 ERCC6L FASN YPEL3 HSD17B7 ERAP1 BTG2 GOLT1A KIF3C MICAL1 E2F1 C1QTNF12 KCNQ1 TNXB CCDC159 MID2 ETHE1 KIF2C DOK3 GFPT2 DGLUCY TNFSF10 FANCC CA2 ARL4A LMBR1 TUBE1 BLM DMRTA1 AGR2 CTNNA3 CCN1 CELF3 ULBP1 ANKRD10 TNFRSF10C KLHL5 DOCK8 FRAS1 CILP2 PDE3B ATP11A GMNN TCEA3 HTR7 GINS4 SLC1A5 TEDC2 FDFT1 RFLNB IGFBP4 AR SYT17 SPAG5 TMC4 RASGEF1A ADSS1 HSD17B14 MLLT11 EXOC3L4 SH2D3C PLK2 STON1 SERHL2 MANSC1 NDC80 TET2 CYSTM1 DIRAS1 NPTX1 GRM4 BEND7 COL21A1 MAGED4B DDIT4L ADARB1 CTSD NTAQ1 FA2H CDH18 ANLN MTFR2 CALHM3 LMTK3 PDZK1 GADD45B FAABTP LFNG LY6G5C FYN SERPINA1 ARHGEF37 FSTL5 CALB1 NCAPH2 RDM1 TMEM37 GIT2 ALDH3A1 SPDL1 FABP6 RERG KNL1 VEGFA WSB1 ERC2 MGP KIF22 SYK CARNS1 DMKN NTN4 ARHGAP11A DEPTOR FOXC1 MX1 PRSS22 RBP7 FLNA CCNB1 ITGA5 ASAP3 DPYD FOS KREMEN2 FTHL17 GLA NKAIN1 HPN FBXO27 SGK3 TUBGCP4 CUZD1 CDK14 PAK1 UCP2 PTPN13 SGCG DLC1 NMU EFEMP2 IFRD2 ATP2A3 RAB3A LMTK1 USP9X MECOM TRERF1 BRME1 DHRS3 PLEKHF1 PCOLCE2 MYRIP DEPDC1 TGFB3 SACK1B NPY1R AKR1C3 CDKN1A HOMER3 ISG20 TOGARAM2 ZG16 LYPD1 KLF6 RAPGEFL1 NDRG1 AHNAK TMEM45B SIL1 MITF ERP27 PLD3 NXNL2 ARHGAP36 UCN GABBR2 HRK B3GALT4 CXCR4 ARHGEF39 SUV39H1 DPYSL5 PDE9A TLR2 SEMA3C AARS1 CCNB2 AREG RRAGD EFNB2 APOBR KIF11 B3GNT3 SERPINF1 LDAF1 RAB32 ADCY7 CCNA2 VGF MVD CRY2 HIRIP3 ELOVL2 FBXO2 PGR CCNB1IP1 PMVK TMEM26 A1BG TROAP KLHL7 TMEM229B MYBL1 RIMBP3 MUCL1 CARS2 IL21R ABCB4 C1QL4 FAM13B EHD2 RPRM TECPR1 DEPDC1B ZNF789 COL4A5 EYA2 ADAMTS9 MATK CARD10 SFPQ GART MYO1B ABCC5 MSMO1 ENTPD3 CA12 NELL2 TCTA DKK1 UCHL1 IL1RAP PTGR1 DDIT3 PLK4 CREG2 EXD3 TOP2A DOCK10 ARHGDIG RAP1GAP CENPM TSC22D3 LIN7A CALCR SH2D5 OIP5 SPATA9 HSD17B11 PSCA UQCRB RND3 CDCA2 P2RX5 GJD3 HEXD PRSS23 KRT86 RUNDC3B PTTG1 TMEM64 JAK2 KRT83 FZD8 GJB2 COMT EFCAB3 TMEM65 CDCA3 ME1 SIGLEC15 LAMC2 ANG PIM1 BORCS7 LINGO1 C1orf53 IFFO2 H2BW1 BRDT NRP1 PTK6 OSGIN1 PIMREG EFS UHRF1 GREB1 CPNE7 SULF1 CCNJL LY6D CLPSL2 BEX2 FBXO5 SPRY1 EFNA1 KLK1 BDKRB1 GABARAPL1 TYRP1 GASK1B NCKAP5 PHLDA2 SEMA4G SECTM1 ZNF581 QPCTL PLK1 CRELD1 TBX1 DLGAP5 MAP2 SEMA3B KDELR3 E2F2 WNT11 SLC12A2 GAS2L3 DNAJB6 WFDC2 GSTA4 UBE2L6 DLK2 CENPA SLC17A5 RUMY4 ATF5 HS2ST1 PFKFB2 PPARG SPAG4 ZMIZ2 CD59 COL6A2 ASCL1 KIF20A BCAS1 ZCWPW1 MAFF UCK2 S100P REEP5 H2AC19 RASD1 ZG16B LOXL4 SKP2 CDKN2C ACAT2 SIPA1 BIK SLC16A5 RET MAMLD1 MEF2C PHLDA1 HMGCS1 CFAP276 PRKCA BUB1 HYLS1 PIF1 PSPH AGR3 TNFRSF11B NUTM2G FEM1B SOX2 TSPAN1 RNF32 ISOC1 PPP1R3C HILPDA SPINK1 SAMD4A RASAL3 KLK12 PRSS53 MACROD2 SKA3 ACHE CLMP ZNF695 FBP1 VTCN1 HHAT FBLIM1 BDKRB2 EPHX2 LAD1 CDK6 PARPBP SYNPO2 CLEC16A B3GNT5 GSTM4 TMEM270 GAL BMP5 CDCA8 RCOR2 BCLAF1 CDC45 ERRFI1 PHLDA3 FOXM1 HYKK H2AC7 FAM174B TMPRSS2 CUEDC1 DIRAS2 EPHX1 SLC1A1 IGFBP3 YARS1 PNMA6A PSTK EFEMP1 DSCC1 C17orf107 BTN2A2 ACSS1 ITPRID1 CAPN2 ZBTB24 FGF12 ZBTB46 ZNF277 PRKACB ACSS2 COLEC12 BCL2 EPAS1 KCNF1 RAB3IL1 AZU1 CTNND2 CATSPER1 NR4A3 MYCN DEPP1 LONRF3 DHFR CYP26A1 MEGF6 EML2 GRAMD2B F12 ST8SIA4 TBC1D31 BRCA1 CMSS1 ADA NEK2 SACK1A FAM107B WDR62 SMARCD3 INSIG1 SQLE VIM ABCC3 PIP5KL1 PDIA5 HMMR PGF BMF RABAC1 APOD PPFIA2 SMCO4 RIN2 HCFC1R1 LUZP2 EPHX4 SUSD3 CMTM3 CAPN12 POTEF SLC4A10 TLE4 CEBPB FBXO15 RHOQ NUPR1 ZBTB1 FANCA KIF5C CD44 MALL NES SOX3 TSPAN5 MMP16 PALM3 SLITRK4 ALDH4A1 TFPI RASSF2 TNFRSF21 COL6A1 LARS1 AP1S2 STK31 MYB TMEM182 GSDMB APCDD1 RORC KCNJ8 ACSF2 CAPN13 RND1 PKIB DENND3 SACK1D REEP2 SARDH NR2F1 ABCG1 RECQL4 MCM8 CYP2J2 ATP2B1 RLN2 CACNA1C ZNF784 CHCHD6 FAM20C S100A11 CRABP2 MAD2L1 PCP4 GDF15 SH3BGRL TENT5C GNG8 KATNAL1 FHL2 CA8 PRPH PLAC1 SEMA5A FOSL2 TLE5 KLHL24 GPX8 AURKA SMOX CCDC77 CDKL5 KLK8 SRRT NBEA PCDH19 UPF3B KCNIP3 IER3 UACA ALDH3B1 PITPNC1 TMBIM1 GPATCH2 MTHFD1L GTSE1 BIRC5 MCPH1 POLA2 P3H3 CHRNA5 SAMD15 GRHL3 STRA6 DAB2 LIPH CELSR2 MME CYTH3 H2AX EMP1 PCBP4 G6PD RDH12 CHAC2 MESP1 DIPK1B PTP4A3 NCAPG CACNG1 NCS1 PRPS1L1 RCN1 TMEM8B PRR29 TXNRD1 MAGED1 RELB AMER2 MAB21L4 MXD1 LRP5 FREM2 B9D2 TEX19 AKIRIN2 ELOVL5 FAM209B IRAK2 SNORC KIAA1549 CYSRT1 DHRS12 SLC3A2 GINS2 DIPK2A LRP8 HLA-C CABCOCO1 CCNE2 KAT6B KAT2B SFXN2 YIPF2 IMMP2L EMC10 BRCC3 ARHGAP11B BCORL1 PRC1 CKAP2 GPR162 TFRC RAPH1 TNS3 IBSP GYG2 SCRN2 NFE2 CENPE VPS26C RHEBL1 MICOS10-NBL1 PPP1R3F HNRNPM LSS SPNS2 ADPRM ESR1 SRI OXTR GRIN3B PNP IRF2BP2 POC1A H1-5 DBN1 INSL3 ZFAND1 NFE2L3 RGS22 IFI6 HCAR1 TARP MCM4 CDC20 TMEM80 GPC2 VEGFC BRMS1L FOXS1 RPL28 SLC43A1 DOK7 FAM111B PHGDH NECAB1 SGO1 BRINP3 UNC13D NUF2 ING3 BAMBI ASPRV1 XPOT ESS2 DTL PRR19 HMGCLL1 ST3GAL4 KLHL42 COL23A1 EGLN3 LDHD SLC25A21 TNNI2 NOVA2 ZBTB42 PHF20L1 SEMA3D LIG1 LRRFIP2 MVP FGD3 BRI3 CDH11 RFTN1 ESCO2 TP53INP1 EDN2 CXCL14 ZXDC SYNPO GHR AMTN FGF13 HOMER2 SELENOM PMAIP1 HSPB8 C11orf96 ASPH TMSB10 RRM2 PBK SOCS2 E2F8 EPS8 CA11 HMGA1 TMSB15A PCK2 ARL6IP1 CREBBP SCNN1A JUND PRRX2 MKI67 SMIM29 NTN1 ARL4C HBA2 JPH3 QTMAN

Column: 12964_2017_182_MOESM4_ESM.xlsx-20150521_Project-Unnamed_5
Genes (1304): ATP11A RHEBL1 TLE5 PDZK1 SLC2A4 TNFAIP2 P2RX4 PSCA CREB3L4 IER5L NEK11 PSPH GCNA EDN2 CAB39L APP RAB31 MID1IP1 P4HA2 GSTA4 MITF CD44 NAT1 NUTM2G ARHGDIG COL9A2 LIN7A E2F1 C1orf53 CCN5 MEGF9 CFAP206 CCNP SLC4A8 PKIB GINS4 DEPDC1B ILF3 ISG20 ABCB8 HLA-B PRRX2 FSCN1 ZBTB24 NECTIN4 TIMP2 GSTM4 RUNDC3B RAMP3 VAT1 BAIAP2L1 C21orf58 TNFRSF12A MYC CYP1A1 IGDCC3 ASNS CLSTN3 ZBTB46 NGFR SAPCD2 CLMN CHEK2 GPER1 CAPN5 CMTM3 AMZ1 BLNK ZNF695 AOX1 BHLHE40 AGR3 ITPRID2 BEND7 FGGY ADCY5 MAP2 KDM6B EML2 ASMTL SIGLEC15 CADM1 TNFRSF10C TCTA G6PD PRKCH TUBB6 CRABP2 PLK4 NFKBIZ CD68 TCF7L1 DOK3 LIG1 BRINP3 LONP1 CDC45 BRMS1L HMMR ST3GAL1 MGP EIF4A2 PCDH19 PRKCA CCNE2 POTEF RASGRP2 HID1 TCAF2 RAB27B FASN SAT1 ACAD11 AZU1 CDKN3 FTHL17 SQLE BRCA1 CABCOCO1 RRM2 PIF1 LONRF3 ATP6V0A4 SMTNL2 KIF22 CENPM TMPRSS13 PNPLA3 CCNYL1 RCOR2 GRM4 LUZP2 SLC26A2 BRCA2 VPREB3 SPDL1 LYPD1 CNN2 OSGIN1 CTHRC1 CCNB2 FEM1B RGS16 DIPK1B BTG2 IL1R1 GALNT10 LIMK1 H1-5 ERMAP POLA1 RIBC2 KIF23 ABCB4 AR FBXO5 DNAJB6 FABP6 TMEM150C TEX19 GADD45A TFPI P2RX5 APOD SMOX FOXD4 DRAM1 NCS1 ASCL1 UPF3B FSD1 FSTL5 SULF1 RAB32 PHLDA1 CDKN2C E2F8 CAMK2N1 MACROD2 PRSS22 TMPRSS2 EHD2 KLK1 RFX3 SEPTIN5 ITPRID1 AQP3 EPHX1 RRAS PYGL LPIN1 IRF2BP2 PARPBP TMEM37 DEPTOR P3H3 MAP1B CEACAM6 MLXIPL EPHX2 ASPRV1 TACSTD2 SHC2 GPC2 KLHL7 AKR1C3 NPY1R SEMA5A ASPH VXN SLC51A IGFBP5 UNC5B CKAP2 GPR162 RASAL3 ANLN RORC MAB21L4 FREM2 TMEM130 KHK CACNA1C TNFRSF11B SMARCD3 MXD1 IGFBP4 ULBP2 RRAGD LRFN4 BCAS1 MANSC1 HEY2 RAB33A FGF12 DDIT4 DTYMK FDPS BDH1 SPOCK1 FHL2 DUSP5 HMGCR MPHOSPH8 SKA3 DKK1 PPM1J NUP98 TPD52L1 UQCRB LONRF2 PRC1 HMOX1 CREBRF BRCC3 FUT4 TXNIP ETHE1 CACNG1 KLRG2 SGO1 MAPT RAB26 SLC1A1 TPBG CACNG6 SGK3 FANCC AHRR TROAP SFN AREG CILP2 TIPARP ATF5 ATP8A1 ERAP1 FA2H S100A6 AFAP1L2 BIK PLPPR3 GHR SYNDIG1 PTK6 QTMAN VAMP5 CYSRT1 KIF18A ZNF750 RCBTB2 NXNL2 CMTM7 GRB10 CCN3 ESR1 PLD1 NGEF HBA2 TNFSF10 MAFF PIMREG SNORC FYN KLHL24 SH3BGRL RDX SLC12A2 WWOX KCNAB2 TMEM120B ALDH1A3 C11orf96 RAPGEFL1 MTHFD1L MGLL EXOC7 PGF EPAS1 MATK PTTG1 NEDD9 DMKN EIF4EBP1 APOBR ADAM22 MAST4 KCNH2 ASF1B ERBB2 CALHM6 NPHP3 BEGAIN PRPS1L1 BCKDHB CDCA8 ANKRD9 DENND3 FMO5 SELENOM PDE3B CEP55 FEN1 SPAG4 DAB2 CDC7 RAPH1 CLEC18B IFRD1 IL27RA GPC6 GDF15 IL1RN HCK CXCL12 MECOM RND1 CDK14 SLC27A6 UPK1A EGR3 TUBB8 JPH3 BBS9 HIRIP3 EFNA1 COMT HSD17B14 NR3C1 STOX1 CTF1 FGFRL1 NBEA RFLNB ALDOC CHAC2 S1PR3 HOXB13 ADCY7 KPNA2 DIDO1 PRSS57 HLA-C KCNIP3 TFPI2 PPARGC1B SYCE1 MBD2 ASAP3 CDCA2 RAB3IL1 VTCN1 C1orf226 DDIT4L TGFBI TESC KRT83 BIRC5 DHRS3 CLPSL2 ANG KIF24 HHAT ERCC6L GJB7 IRAK2 TAP2 ARHGEF37 CCNB1IP1 CARD10 PLD3 BEX4 SMC2 SELENOP BCORL1 PIP5KL1 ABCC3 PRR22 HS3ST5 HMGCS1 EFEMP2 CXCL14 CALB1 TMPO PTTG2 H2AX PHYKPL SEL1L3 GTF2IRD2 TMBIM1 PRSS53 FKBP4 GLDN INSIG1 LRRN2 LRIG1 DOK7 SLC17A5 CALCR NFE2 DDX46 S100A14 ACOXL LAMA3 SYNPO AMTN TNS3 YPEL3 CHAC1 MGAT3 ASIC1 TNNI2 TOX2 GAL CAV1 SH2D5 ZYX ESCO2 RIMBP3 MARS1 PRR29 FRMD3 ANKRD35 MLKL KIAA1549 FGD3 RETREG1 MLPH KCNG1 PRKACB ZNF226 GAD1 LRFN1 L1CAM GPATCH2 SMCO4 SGO2 RASD1 GABPB1 MEPCE ACYP2 BTG3 APOE OLFM1 NECAB1 CHURC1 KAT2B ELF5 UBE2L6 SKP2 MCM8 CARD9 CDH18 RASAL1 LDHD PMP22 TMEM229B LY9 KIF5C CREBBP GADD45B PDIA5 SOCS2 TECPR1 RAB6B GINS3 XRCC3 EXD3 CORO2A ABCA1 KIF1A GDPD1 ARL6IP1 MB ITGB5 ADAMTS19 KDELR3 TEKT5 IFNAR1 SECTM1 SYNPO2 UGT2B15 ACSL1 NRK SLC7A1 ELF3 SAMD12 SLC1A5 GJB2 EXOC3L4 UGT1A6 GPR68 IFNGR2 DHFR NPNT SPMAP2 TCP11L2 CDC25A UHRF1 SPATA9 GART SYK MSMO1 TP53INP1 TBX1 ZG16B PITPNC1 C1QL4 LETMD1 RGCC SIPA1 DBN1 NEIL1 ADRB1 GTSE1 KIF3C DLK2 CHCHD10 IGFBP3 RFTN1 PGR CHST8 CHCHD6 MACC1 HYKK CPNE7 SYNGR3 WNT11 ARL4A DLC1 ABCG1 COL12A1 DIRAS2 DHRS12 TNFSF9 TUBB2A COL6A2 COL23A1 MYBL1 ZBTB2 KCNV1 ID1 EIF5 PCK2 SUSD3 ARHGAP11A SLC39A8 ESPL1 FOSL2 CFAP92 BRDT TPCN1 FOS LMTK1 WFDC2 MVD VIM UACA UTP20 CDH26 TET2 GPNMB TMEM64 TUBE1 MSRA TMSB15A ZP3 NCKAP5 AARS1 GRK5 ASGR1 JUND RBM24 UCHL1 CAPN12 IARS1 BACE2 CENPE PTPN18 CRELD1 H2BC6 MUCL1 SCFD2 HS2ST1 TSC22D3 CTSO ASPM PCDH10 PTHLH UNC13D NKD2 LSS AMER2 COLEC12 NRP1 FOXM1 LIMA1 TNXB BMF SRRT APOC1 SYTL4 REEP1 HSPB8 CTSV AP1S2 SLC7A5 ERC2 SH2D3C KAT6B HSD17B11 BDKRB2 TRAIP INSL3 AMOTL2 CENPN MVP CHADL SERPINF1 TMEM270 CEP112 NCMAP FAM107B LINGO1 MKI67 LMO2 RERG ELOVL6 MAGED1 IFFO2 FAM110B PLA2G10 MYLK4 TENT5C EPS15L1 PRR19 RABAC1 CDKN1A YPEL2 TMSB10 OXTR DPYD DRAM2 CFAP276 E2F2 KCNQ1 PSTK TMEM61 FAABTP MAOA ACSS1 KLHL42 DHCR7 GNG8 RND3 ITGA5 NUF2 PHF19 CTPS1 ZNF581 KLK12 MYCN ETS2 MEF2C CTSZ LRRFIP2 PLEKHB1 TMEM219 OSMR CGNL1 REEP5 NMU TMC6 LAMC2 ID3 RUNX2 MCPH1 BFSP2 FANCA PLK1 DOCK8 CDC20 PPP1R3C CGREF1 H4C13 DEPDC4 TSKU PPP1R3F USP9X GAS2L3 RIN2 BORA EFCAB3 DUSP10 ZWINT C17orf107 SFXN3 CDK1 KLHL5 IL17RB ST3GAL4 RHOC RIIAD1 KNSTRN KIF15 CYP1B1 ARL4C ROM1 H2BW1 ATP2B1 FBLIM1 SUV39H1 EPHA2 CUZD1 KCNJ8 HPN KLK8 ENTPD3 RBP7 ZXDC PHF20L1 RUBCNL SYNE3 CYP2J2 LRRC49 RGS20 RPL28 GRAMD2B IER3 SCRN2 YARS1 CUEDC1 EFS CMSS1 NCAPH2 NCOA5 ATXN7L1 FRAS1 KIF20A SRI RND2 KLF6 PHGDH CAMK1D CYP26A1 FBP1 FOLR1 FAM25A ASS1 DEPP1 CCDC159 DDIT3 CEBPB FLNA TPPP PTGR1 KIF11 VPS37D PIGL CELSR2 VEGFC RNASE4 SARS1 ST3GAL5 FGF13 PMAIP1 FOXC1 KRT86 DDIAS P2RX2 PLEKHF1 PCOLCE2 ARL8A SIDT1 SLC4A10 TMEM26 HMGCLL1 FOXP1 AGR2 NEK2 RHPN1 FAM209B ELOVL2 ADA SEMA3B N4BP2L2 CRABP1 LRATD1 ARMC8 ACSF2 TMTC2 DOCK10 AKIRIN2 SFPQ KIAA0513 PFKFB2 TSPAN5 CA11 ADI1 LRP5 CARD14 UPK3A MAFB CENPF TLE2 ADSS1 COL21A1 DPYSL5 RDM1 HCAR3 PFKP CIT BLM STARD4 TMEM139 CXCR4 DTL TTK PLEKHA4 PLAC8 HILPDA RAP1GAP IFI6 TRERF1 WDR62 STAG1 TMEM117 LY6D IBSP VGF ADARB1 PPP1R1C TNS4 ZBTB1 NCAM2 SLC6A14 SGCG KIFC1 UGT2B11 SACK1A CCN1 ZNF784 VEPH1 TMEM164 JDP2 CSTA JAZF1 MX1 ZFAND5 TMEM8B SPIRE2 EGLN3 TNFRSF21 SAMD4A TAP1 KATNAL1 MAGED4B IL1RAP DSCC1 RACGAP1 CALCOCO1 SERPINA1 CRY2 PHLDA2 ING3 EFEMP1 RINL RECQL4 TFRC ITPR1 CDKN1C SLC3A2 LY6G5C MTFR2 ABLIM2 ESS2 NFE2L3 DLGAP5 CSRP2 CHRNA5 GPR65 LDLRAD4 SRGAP2 FAM174B SPC25 DUSP4 KCNF1 MSMB FAAH2 SLC45A3 TUBB2B INHBE BAMBI PALM3 THADA HTR7 SELL DHODH ADORA2B BLVRB RDH12 IDI1 CCNF IGSF1 PARP8 NELL2 LARS1 B3GALT4 COXFA4L3 DEPDC1 ALDH4A1 VPS26C UBE2C VARS1 PALM ZCWPW1 CLN6 C3orf70 CDC42EP1 POC1A TOP2A HEY1 GBE1 RASGEF1A ANKRD10 REEP2 DACH1 MYO1B STON1 LIPH ADAM2 LYN PDLIM7 SLC35C1 PYCR1 IMMP2L ETNK1 GMNN CTSD MME IFRD2 ERMP1 TUBB3 CARNS1 NKAIN1 FBXO15 ALDH3A1 SACK1D AURKA SLC30A3 CAPN9 STRA6 PLK5 FABP5 ULBP1 PLAAT2 RUMY4 TPX2 LAD1 RCN1 QPCTL HYLS1 GPR20 ALDH3B1 FBXO32 SCIN LOXL4 LMBR1 FAM13B CTNNA3 YIPF2 GRIN3B GRB14 WSB1 GARS1 CAPN13 PLAUR DYNLRB2 KRT80 ARHGEF39 FLNB ANGPTL4 CLEC16A LCP1 LMTK3 LFNG SLITRK4 FBXO43 PTAFR SPRY1 SCNN1A FAM114A1 GTF2IRD2B AURKB HCFC1R1 SLC38A1 KYNU ZFAND1 TRIB3 UBA5 TFAP2C WARS1 RTN4R NR4A3 OCRL RET PACS2 RAB29 CATSPER1 MPP3 ST8SIA4 ZMYND10 PCP4 HIF1A PPFIA2 EMC10 EFNB2 NAIP HEATR5A EPS8 BBC3 C1QTNF12 RAMP1 ISL1 MYB SOX2 NES JAK2 SPINK1 UBTF PBK GINS1 PLA2G3 SKA1 CDK18 CCNJL TIMP3 ISOC1 ICAM1 SEMA3D IRS2 MT1HL1 GLA NKX3-2 C5 ABCC5 GREB1 ADAMTS9 KCNJ3 MXRA7 DGLUCY LDAF1 ZNF789 VEGFA RNF32 GPR19 DIPK2A GSDMB RBL2 KLK11 CDCA3 ACLY ZFP90 TMEM201 SEMA4G NPTX1 DIRAS1 SPAG5 ELOVL5 ACSS2 TEDC2 SALL4 BCLAF1 CA2 TPMT HOXB9 SLC24A3 IL21R GIT2 PCBP4 SMIM29 HAPLN3 TMEM80 RUNX1T1 MT1X SLC7A11 PLAU RBPMS2 PTP4A3 ADCY1 NR2F1 C6orf141 SNAI1 MYRIP SLC43A1 NDRG1 KIF4A SLC16A5 STYK1 HNRNPM DDX39A TCEA3 COL4A5 PROCR MEX3A HMGA1 NTN1 TBC1D31 CAPN2 TLE4 COL6A1 CRAT CTNND2 LXN PCDH7 NAB2 RNF144B CNGB3 B4GALNT1 TXNRD1 CCNA2 SERHL2 TACC1 NLN SOX3 AHNAK GABARAPL1 GABBR2 FAM111B FSTL3 ZMIZ2 MALL KNL1 DRC8 KREMEN2 FDFT1 CBX5 CCNB1 ANTXR1 KLB BRI3 KIF2C TMC4 ATP2A3 RAB3A PRSS8 SEMA3C RELB GRHL3 GAREM2 KLF7 CALHM3 GASK1B EYA2 PPIF PABPC4L RPRM GYG2 ABTB3 MAMLD1 SSH1 RASSF2 PMVK FAM222A FAM20C SIL1 HOMER2 TACC3 UGT1A8 TSPAN1 METTL25 NDRG4 GFPT2 MGST1 CDK6 ELP5 ASPHD1 S100A11 RGS22 NDC80 CARS2 NBN CALML5 B3GNT5 F12 KRT13 FTL CCDC77 SARDH CA5B LOXL2 PPARG PDE9A METTL27 RIN1 MCM4 HOMER3 RAI14 FGF18 NTAQ1 TUBA4A PTPN13 TFEB PLK2 NCAPG NDUFC2 EPHX4 ARHGAP36 BRME1 CDKL5 ME1 CEBPG RTKN2 PLAC1 FOXS1 TMEM45B HEXD PSRC1 BORCS7 TYRP1 CENPA HLA-G BTN2A2 A1BG ERRFI1 HABP4 B9D2 ASB9 SELENBP1 HEG1 INHBB FAM171B STK31 DOCK11 BUB1 NTN4 EXO1 PKIA KIF14 TIAM1 NEDD4L TRIM29 KCNK5 OIP5 BEX2 SUSD4 FHOD3 B3GNT3 PAK1 GOLT1A FBXO2 TPK1 LMCD1 ACHE FBXO27 TMEM182 TTC39B MRC2 MICAL1 SGK1 CYTH3 CAPG PIM1 MRAS
